Gene lists read by software from the paper's tables and supplementary files (Rummagene). Names were converted to human gene symbols, whatever the organism studied; row order is not kept.

Genes (6): IL10, IL15, IL13, IL4, IL6, IL2
Column: v1.xml-Table_1-Cytokines

Paper: PMC8102306
